Paper: PMC9252913
Gene lists read by software from the paper's tables and supplementary files (Rummagene). Names were converted to human gene symbols, whatever the organism studied; row order is not kept.

Column: 41375_2022_1613_MOESM1_ESM.docx-0-Unnamed_0
Caption: in individuals without a diagnosed haematologic disorder or unexplained cytopenia [8]. (Supplemental Data Table **S1**)  Table S1
Genes (55): CUX1, BRCC3, CEBPA, WT1, PPM1D, SF3A1, GNAS, PIGA, JAK2, KMT2A, KRAS, RUNX1, CALR, SMC3, U2AF2, SF1, NRAS, NOTCH1, GATA2, CSF1R, GNB1, ZRSR2, MYD88, PRPF40B, CREBBP, IDH1, SF3B1, JAK3, CTCF, BRAF, ASXL1, EZH2, ZBTB33, KDM6A, STAT3, SETBP1, CBL, SRSF2, ETV6, SMC1A, CSF3R, KIT, BCOR, PTPN11, TP53, MPL, U2AF1, PHF6, BCORL1, RAD21, STAG2, PTEN, TET2, DNMT3A, IDH2
